Paper: PMC4680625
Source: Rummagene, which extracts columns of genes from supplementary tables. Genes are given as human symbols even where the study used another organism, and not in the table's order.

Column: rsos150521.nxml--vertebra
Caption: to G. camelopardalis. Measurements used to compare the three taxa are represented in tables 1–**6**  Characters used to evaluate Samotherium major C2–C7 vertebraeC2C3C5C6C7
Genes (5): C3, C7, C2, C6, C5
